Paper: PMC10038740
Source: Rummagene, which extracts columns of genes from supplementary tables. Genes are given as human symbols even where the study used another organism, and not in the table's order.

Column: IJAC2023-8414040.nxml--Genes
Caption: the relationship between SMADs and immune cell infiltration, as shown in Figure 8 and **Table 1**  Correlation between immune cell infiltration and SMADs in CRCB cellsSMAD1pSMAD2SMAD3SMAD4SMAD5SMAD6SMAD7SMAD9
Genes (8): SMAD2, SMAD5, SMAD9, SMAD4, SMAD7, SMAD6, SMAD1, SMAD3
